Gene lists read by software from the paper's tables and supplementary files (Rummagene). Names were converted to human gene symbols, whatever the organism studied; row order is not kept.

Genes (537): HLA-DRA, ADNP2, PCNA, MAGI2, GLRA2, TAF5, RRP8, P2RY1, NR1D2, PI4K2A, HAUS2, RAG1, RPS29, NDUFS5, PYGM, STOM, FOLH1, LMBRD1, RNF103, RERG, UTP14A, RIPK1, CNGA3, MIEN1, PUSL1, MRPL52, MUSK, EDNRA, GNPAT, DVL2, ASIC5, OR6K6, WDR82, SEC14L1, TRAF2, ERLIN1, NTRK2, PRKCA, ABL1, KRT4, NPHP4, DNAH2, AFG3L2, ANK3, DMP1, TBL1X, SGMS2, LOXL1, NLRP2, DHX15, PDE8B, NPY, HDAC9, LILRB1, SDC1, TFAM, COX15, AGT, WAPL, PTK2, WNT4, TIMP4, UBB, CACTIN, MID1IP1, CCL5, TENT2, DNAJA1, CDH8, DEFB114, HAMP, LAMTOR1, ACAD10, IFNG, MAD2L1, CACNA2D1, SELENON, SERPINA11, JMJD6, NUP98, FOXC1, GTF2H1, BRF1, IFNL2, PPARG, FKBP1A, OTX2, DENND5A, KNL1, CEP164, LGMN, MAPK14, BMP7, MAGT1, SACK1D, YWHAH, NPC1, FFAR1, SFN, PTK2B, RHOQ, RBPJ, PPM1E, RASL12, MYH7, PURB, LCN1, ELOVL2, KLHDC7A, HIF1A, PSMA7, POU2F1, AKT2, TRIM8, OR8J3, DAAM2, SLC6A2, AQP1, CACNA1G, MRPL44, MYCN, TRNT1, SULF1, PDE4C, FOXN1, TAB1, SLC28A3, AIDA, SPIRE1, MED30, CIITA, SLC26A5, PRDX5, FN1, GABRA6, PTPRM, DACT1, S1PR3, TUBE1, STK3, MCFD2, FHL3, ABCD3, OAS2, MTCL2, H2AC6, ROR2, ATP6V1D, OTUD7A, VPS37C, SYT7, POLD1, SPATA22, ALDH1A2, PDE4D, OGG1, SYNPR, PANK1, POLR2L, WNK1, DAGLA, PRKCQ, IFT122, USP1, GEMIN6, COL1A2, PSMA3, VSX1, SPATA20, PKN1, ATP7B, ERAS, BCAP31, FOXF1, ACADL, RPS27, THY1, BMPR1A, GJC1, SPHK2, KCNB2, ALOX15, GJA1, CDC42EP1, SLC12A5, TOR1A, CYP4A11, PIK3CG, CCSAP, CXCL10, LIFR, FGF8, IL33R, TNP1, CAT, KRTAP2-4, TMEM115, MIXL1, ACD, ADRA1B, CDC42, MAP3K13, PRKACB, IPO5, SYK, ITPR1, FLOT2, BLOC1S3, RIC8B, KLRC4-KLRK1, COBL, SVIL, NCS1, DYNLL1, TUBGCP2, MEN1, KCNE2, NPHP3, VTN, BAD, MSMO1, ZSCAN18, LMNA, SNX33, THBS1, TG, SNX7, C1QC, IFNL3, BACE2, CAV1, IL23R, XCL2, SLC7A4, ATP6V1A, SLITRK2, ITGB3, B3GALNT2, GNA12, PRKAG1, IKBKB, HCCS, NOL6, VEGFC, DDB1, CPEB3, RASD2, RPIA, SLC44A2, DNMT3A, CXCR4, ELMO1, GRIN2C, GNB2, STXBP1, F10, PNP, IL24, CSPG5, FXR2, ACER3, PTGIS, TRIP6, S1PR2, PKIG, PLOD2, LRFN5, ATCAY, TCF12, MAK16, GUCY2D, IKBKE, PLD2, PODXL, HTR2B, DLG2, DRD1, LRFN2, VAV1, PRKAB2, ATRIP, XBP1, RAC2, TIPARP, ARF1, AIP, EPHB2, RPN2, PDGFB, PTPN23, DDIT3, COG4, RBM4B, SLC4A10, CPNE1, SLC18A2, IGF1, LPIN2, EPS15, WNT1, TMED2, RUVBL1, CRISP2, FGFR2, ADAM11, PFKFB4, PRKACA, SUN1, DOLK, PSMB5, GRB2, OR4A47, GGTA1, CBLL2, CYP11B2, MARK1, NAA20, LEP, PSMB10, VASH1, KCNS3, APOC3, TRIM32, ATP1A4, HOPX, SPOCK1, CHRNA7, LPCAT2, C1QBP, TOX3, NTHL1, FAIM2, BHMT, AP1AR, CCN2, ZC3H12A, CCL22, SPEF1, TTBK1, SNRNP35, BASP1, QPCTL, SUGT1, RAC1, CX3CR1, PHOX2B, ANXA1, PARK7, ATP11C, ZNF682, FBXO31, NECTIN3, RGS2, YES1, AICDA, IL23A, IRX2, VKORC1L1, CCNE2, MRPL20, RPS15, DHCR24, GLI2, SFSWAP, KREMEN2, SYT9, AP2M1, NKD2, DGKI, DMBT1, IQGAP1, EIF2B2, HSPA8, CLCF1, NTRK1, SOX18, HNF1B, PAQR8, ACTR3C, TESK2, MEF2A, DDX41, DLC1, GPX3, VN1R2, APC, SFXN2, USP6, CX3CL1, PSMD3, ICE1, NMRAL1, ICAM3, CLRN1, PSD3, P2RX4, RPS27L, RNH1, SLC25A24, ATG4D, LAMB2, NPY2R, SPEM1, PTPN11, TRIOBP, ARHGEF5, KALRN, CD2, RBSN, SPHK1, GLDC, PF4, REEP1, DSTYK, RPL27A, NOD1, SETX, CDK4, TXNL1, EPAS1, BHLHA15, PDX1, C1QTNF2, CACNA1I, BAX, EPHA6, PPP3CB, TLR4, CFTR, OR52M1, MTA1, ADAT3, BIRC2, NME8, SLC5A9, GNAQ, PPP1R9B, SFRP1, ATP13A3, SRPK1, BET1, SAP130, PRKCZ, RPL14, HLA-DRB3, UNC5C, GARNL3, OR7A5, SNAPIN, AHCTF1, FGB, PRAMEF7, PIN1, PAK3, CCL17, VHLL, OR2K2, SMAD6, ARCN1, CASK, PLCB1, NUMA1, WNT3, GOLGA1, MAS1, PYGO2, SPARC, CCL19, SLC17A7, SPEF2, CAPN3, POMGNT1, LTBP1, SLC7A6, AMDHD1, NGEF, PTPN2, WDR48, GNAT1, ZC3H14, KRT6B, HTR3E, ZBBX, FBXO38, ATP5PO, PIAS3, RAPGEF1, UBL5, DNMT1, ADCY7, C7, ZNF658, GPR65, EIF2AK2, VEGFA, H1-8, PFKFB1, TGM1, MOG, ITGB1, TRIB1, OGN, ACOT13, NCMAP, SLIT1, TEX14, EDN3, HLA-A, RTP5, VAX2, OFD1, RPS6, POU3F4, SLC8A1, SLC8B1, GRHL2, EGF, CACNA1A, RNF135, CXCL6, OTP, PAK2, SMARCD2, SOX9, PTPN18, DUX1, TUSC2, NPTN, PCP4, IL1RAPL1, NFAM1, TLR2, ZNF347, PTRH1, GLUD1, CSRP3, MACF1
Column: pone.0200003.s006.txt--Unnamed_304

Genes (532): BICD1, GLA, TSSK4, GK, MCRS1, ADAMTS3, CALM3, MOGAT1, TRIM62, SLIT2, BRINP2, CRIPTO, CNDP2, IFIT1, WBP11, PXN, STX5, CCNT2, ACVR2A, CASP2, USP6, ARHGEF15, CTSW, TMEM64, PYGO1, CEBPA, BCL2L11, OR56A4, CACNA2D1, ESRRG, HOXB7, ESPL1, EPHA2, MRPL10, PPM1E, PICALM, TERF2, PPP1R1C, RFX4, HTR1A, PRKACA, CD27, LIN28A, KIFC1, WDTC1, EP300, CCAR2, KAT6A, PRKAR2B, RHOT2, NACC2, AR, RPH3AL, SP3, MYRF, SHTN1, CHRNA4, KIF2A, ATP2A2, HEYL, SCP2, MECP2, ANAPC2, TYRO3, AICDA, SLC6A3, GNA15, NFE2L2, NLRP5, NKD1, DLG1, FES, VRK1, SNIP1, RRP12, HPGDS, SLC4A7, CLIP2, VEGFA, SREBF2, EXOC2, SRI, CEP57, SMAD2, PTGS2, BMP2, IL5RA, GABRR3, PYCARD, FYN, FOXO6, WEE2, DTX4, NOG, CAMK4, SNX3, HGF, CAB39, KCNK3, DRD4, ENTPD6, IL10RA, NPR2, SAA1, EDF1, GNB3, OVOL2, APOA2, ARID1A, ENG, RAC3, OPTN, OPA1, OR10G9, NKX6-1, CEP68, NCOR1, PFN3, SLC25A5, GDI1, TIAM1, PRELID1, SRC, CACNA2D3, GUF1, ATP6V1B2, GLRA1, ZNRF3, SGCE, ID2, WNT3A, CCNB1, NLGN2, GSTO1, CTNNA1, AQP3, ZNF580, EFNA1, BAK1, NDUFB1, SACS, ETS1, PLPPR1, APC, NFKB1, SPOCK1, TRMT61A, DAB2IP, ZFPM2, SYNE3, DAND5, CDH8, PGK2, SAA4, EPHA5, EZR, H3-3B, ODAD3, STAP1, PIGO, RPS3A, TRIM39, RELB, ILRUN, ATXN2L, RRN3, NFIA, DEFB119, IFNA21, OR6V1, STUB1, SLC5A5, PRPSAP1, RNF13, ASB9, NEK2, XRCC3, TLR10, SNX18, ITSN2, USP7, GJA10, CCZ1B, CARM1, TMOD3, KCNN4, DDX23, MYC, CFI, SPINK1, STK10, MFGE8, TH, OR5L2, CYP4F2, PTPRK, CEBPE, SERPINB5, ACAP2, CYP2B6, MAGEL2, RPL31, OR5H14, FGF10, RAB3A, TULP2, BIN3, OR7C2, PHB2, TOLLIP, ABCD4, ZWINT, GOLGA5, TP53BP1, LCE1B, CXCL11, SLF1, NTF3, TIPE3, ABCA8, NDUFA11, AVP, ACTN3, TBC1D17, BMP4, TAP1, CCL3, XRCC5, CASK, SRY, FAM13B, RBM20, STAR, NPTX1, ARG1, PAPLN, SCYL3, ZNF346, MCU, COL18A1, ARID5B, INPP5D, IL2RB, TRPV5, CDK16, YY1, FHL2, PARP1, OR51G2, USP26, EIF3F, APC2, SHH, ANKRD27, PGD, FXYD2, ZNF506, MLH3, DMAC2L, MAPK1, COX8A, CBL, PSMA4, MMP20, CXCL6, SPON2, GHSR, STK11, CYP2C8, COL4A3, PRKCSH, PRKCA, ACTL8, SPINK8, PLOD3, TYW2, CXCL2, HHIP, PAPPA2, CD46, BAX, SERPINB4, ADM, APBA2, CEBPB, TRPC6, RTRAF, TRIOBP, SETD1A, ATP8A2, ANAPC10, SSX2, SMARCC1, EVI5L, GPR87, LRRK2, AKAP1, IGF1R, BDNF, NALCN, MARF1, SEMA3A, GALNT1, KRT19, CLNS1A, PARN, IRAK2, GZMA, RAPGEF2, HRAS, FGF13, XBP1, IL21, PRKAR2A, PIM2, VPS28, TAC1, PINK1, GBA1, F10, POU4F2, SYNPO, BTC, BCR, OASL, GCNT3, ATP2A1, TSPAN13, JUN, NUP85, FOLR1, HCCS, PSMD12, REEP1, NPBWR2, BNIP3, FST, HOXA1, HLA-DRB1, ABL1, CEP126, CENPL, CD38, ARPC5, SRCIN1, TCERG1, GATA1, HCRTR1, FN1, ATP2B4, FBXO5, PPP2CA, HMGB1, IFNA17, SYT9, PFN2, MATN2, KIF13A, FOXA1, DPEP1, LRRC59, FAH, MEOX2, PSMB9, FRMD7, ARHGEF16, HACE1, CSNK1D, PMAIP1, CASP5, STRADA, PTPN11, EPHA1, TST, CALM1, POM121C, FZD5, UCN, DMXL2, SCN3B, VAPA, STK3, SLC4A8, SPCS1, ITGA2B, RAP1GAP, LMX1A, ANOS1, PSMB6, KCNE2, COX15, PRKACG, RUVBL2, CHI3L2, CNBP, ICAM4, ID3, CD80, RPS3, TTC21B, BTBD3, RNF111, ALDH1L2, DLGAP1, FZD7, PAFAH1B1, USP36, UCN2, NTRK2, RBMY1A1, GNA12, TOM1, SIRT4, GRIN3A, EPHB1, PRTN3, TBC1D10C, GGT6, SPIRE2, TAS2R38, NFATC1, OTX2, STIM1, ZNF577, SHMT2, NEUROG1, IL6, MYH9, OTX1, HAPLN1, JCHAIN, BEND3, MIEF2, FLT3, NR1H2, RAB34, NRK, DAB2, ACTR3, ENKUR, NOS1, AMFR, ZEB1, PON3, TLR3, PLAU, RIOX1, APOA1, RAB10, BCL2, TNXB, ARHGEF10, GDF3, CCL5, BHMT2, SLA2, PROK2, SDHAF3, C5AR1, WDR75, ALS2, INIP, STING1, SELENOK, OMG, JADE3, TBC1D10A, ACOT1, STRN, OPN4, ASIC3, JUND, G6PC1, BMPR2, PPM1D, GRN, PANK4, FGFR2, HDAC6, NOP2, MADCAM1, IL18RAP, H2AC1, ACADSB, RNF17, NEDD4, ADA2, RPL15, PCID2, CIB1, TYMS, AKR1C3, DCAF1, TSHR, GLS, MYO10, TNFRSF21, UCK2, ADAMTSL2, HCN1, HILPDA, SSTR4, TFRC, SCG3, HAVCR2, NIPA2, PTPRU, LONP1, ERO1A, CTH, KDR, KCNK2, MAT1A, HAX1, SLX4, CLN8, GATA3, HSPA1B, TRAF6, PCSK4, FLVCR1, TGFB1, KIF4B, GLI1, RPS7, BCL11B, JAK3, EPO, WNT7A, SCG2, PRKCG, LGI1
Column: pone.0200003.s006.txt--Unnamed_305

Genes (539): CDK5RAP3, ICOSLG, WNT2, GLI2, SERPINA6, PGC, PLEKHA2, PLK3, PIK3C3, EIF4G1, GPS2, PRKAR1A, GRIN2A, APP, NLRC4, CDC42EP2, FUT7, TEC, VPS28, DCD, SGTA, FLT1, RGS19, NODAL, UST, CXCL10, CHD7, NVL, MZT2B, SOCS4, ANAPC15, LIN7A, PTGER4, RHBDD2, CROT, TIMM13, MYH4, RPS6KA2, NLGN1, PA2G4, SLC35D1, OR14I1, TRAPPC2, ADAM17, PIK3C2A, PPP1R7, IRF8, ATP4B, OR9I1, AARS2, ADGRG1, ARHGAP45, HLA-DPB1, ARL10, CXCL5, BNIP2, SLC11A1, RPS7, AVPR2, INTS13, MAX, RAD52, ZNF639, TM9SF1, A2M, CACNA1S, ART4, CEBPG, ZFHX3, DNM2, RGS20, MYOD1, TRAPPC5, UBXN2A, CPT1A, PTP4A3, MED1, STIMATE, LIN52, RAF1, DACH1, MYO1A, TH, SPRED2, VASP, SCGB1A1, TLR4, MAP3K8, ZNF607, GNAQ, TSEN2, SOSTDC1, PRDX1, EDC3, RHOG, HNF4A, CSRP1, BBS4, YAP1, SNTA1, GUCY1A1, IL11, DRD2, HMGCS2, PRKACB, MRPS34, HBB, RNF141, SDK1, PATL2, LRP4, MAP6, HEXB, GABRA1, FBXO33, SLF2, CDS1, CDH17, SLC13A4, NDUFAB1, LRP6, SERPINE2, INHBB, ESR1, KCTD10, GAREM1, PRPF19, MEGF8, CHMP4A, UBTF, HLA-DRB1, STK3, ACACB, MAOA, VEGFA, CSGALNACT2, RNPEP, PYDC1, RAB4B, PADI1, SLC25A11, SEC24B, SLC35A2, MFN2, SQSTM1, BCL2L1, HES5, NAMPT, TBX20, ABCA7, P2RY14, CDCA2, DAZ1, ISCU, BBC3, SLC26A7, VDR, UBE2L3, GPR149, FES, IL6, IL15, TTN, RPS3, CDH20, P2RY1, RAX, TOM1L2, PLA2G2A, SFRP2, CUL7, AMPH, ZFP36L1, RAB3IP, DLG1, ADRB2, NOS1, ALKBH5, GNG4, WBP2NL, RXFP3, PSMB11, PTPRC, NARS1, TSPAN4, CRYAB, FBXO25, DNAJC3, G6PD, CD276, VPS9D1, CPEB4, ENPEP, IFNA4, ICAM2, LCP1, RASAL3, CFLAR, PIK3CA, GRN, SMAD4, TSPAN13, CNGA4, ALDH4A1, PTGES, ABCD1, KCNQ5, ECHS1, PQBP1, IL10, TRAF6, LAT, CRIP1, MLST8, PIK3CG, CHIC2, SLC6A16, PSMD12, WAPL, MYO1C, BMP2, RAB8B, OR51E2, EIF6, SSH3, TSPYL4, SLC25A4, KCNMB2, EPHX2, ITIH4, F2R, PLK1, HMBS, CHST11, CLNS1A, PLPPR4, KLF4, SNW1, KCNV1, RPL13, CELA1, JUN, BBIP1, LMOD3, SLC17A8, PSMD13, WEE2, KCNA2, SLC5A2, TRIM9, FXYD5, NEK5, DCN, TNR, VRK3, PICK1, PHF8, GAB1, GPER1, SYT4, LAMA5, TCTN3, TDRP, SFXN3, SOST, SRCIN1, GNA11, ZNF703, PSMB7, OR3A2, CCR10, EDAR, FXR2, CCR2, FGF11, NDUFS7, C5, LY9, TNFRSF14, DPYSL2, SCLY, RAB33B, MBD5, OR4K14, NR2F2, HIPK2, HEATR1, NFKBIA, CDKN1B, PSMD9, RPTOR, DSP, PASK, EHF, CAPRIN2, COL5A1, CST9, AJUBA, GNG3, GOT2, ACHE, GNA12, PSME2, NOTCH1, TICAM1, KRT18, PRPF3, KMT5B, H2AC8, KCNK15, LRRK1, FEZ1, IMPDH1, KLRC1, MTDH, DDX39B, PTPRA, NDNF, DNAH14, SRF, BLOC1S2, ABCC10, EPHA7, PKIG, RPS2, TACR1, KEAP1, GTSF1, POPDC1, GSTA2, FBXW11, ACTL6A, PER1, LGALS9, TP53, MLLT11, WFDC12, CD81, AFAP1L2, GNAI1, ARSA, CWH43, RPS8, SIAH2, SYNGR1, FKBP1B, TNFSF4, SLC39A4, MEF2C, NFIB, BRINP3, PSEN2, XRCC3, WBP2, CKMT1B, PDGFB, OSBPL8, EXOSC4, RPH3AL, CSF3R, MRPL55, TRIM37, TOR4A, HVCN1, WNT4, BBS5, LRFN2, GDNF, SOX8, GPC2, PRKCE, FZD5, AKAP9, CNOT12, SLC38A3, NECAP2, BDKRB1, TUBGCP3, CDKN2D, ANXA3, CHIT1, ACSL1, AMBP, ASIC2, ZIC2, ADH4, MCRS1, JPH2, OPRM1, IL17F, KBTBD2, MLH1, TMPRSS13, CBX5, TNFAIP3, WASL, RAC1, ALB, HPGDS, SYT10, SERPINB12, HK2, B4GALT1, SLC6A6, WNT5A, SMARCD1, PID1, PDK4, TAB2, IL17A, CLPP, ACTB, GSK3B, CNOT6, DISC1, SUFU, BDNF, REG3G, VHL, TNFSF12, LIMK1, MRGPRX4, NTSR1, NR1D2, MAP4K4, APC, ESRP2, SUPT20H, PDGFD, CELA3B, ZAP70, NISCH, CALB1, IFT20, HOXB13, INPP5E, NDUFV1, APOA1, COPS2, DMBT1, LCAT, PUF60, HOXA6, TAPBPL, SOX2, PDHB, TERF1, CSF3, CCDC91, CAV1, ARAP2, S100A6, NR1H4, MMD2, RPS11, MAPKAPK5, SOCS1, TOP2B, GPAT4, SORT1, CHAMP1, SLC5A8, PPP3CA, EGF, NRP1, ANXA1, SRCAP, TIE1, CDK5R1, TGFB1, KDM2B, HSPA4, THBS2, RAP2B, RHOA, TLR2, SIGLEC11, LAMP1, RUVBL1, MIGA2, H3C4, RBMY1F, APOBEC3G, PPP1R18, PROZ, MKS1, FGF2, IL2RA, TRPS1, LIPF, POLR2C, SPAG1, PRMT5, FGB, GALK1, DEFB112, CDX4, ZNF649, CRKL, CSNK2B, RALA, CYP4F12, GAS6, SELENOK, NR3C2, TF, PKIB, SNAP23, ARHGAP31, SLC10A2, DNAJC5, HNF1A, BSND, HSPA1A, OGDHL, CNTN2, SUPT6H, MINPP1, RNF6, VAMP2, CTU1, CCL23, FOXJ1, PCYOX1, PAXIP1, OR8H3, LRRC4, TRIT1, WDR41, EDNRB, BECN1, SEC24D, ABL1, CDK11A, OR10R2, JAK2, PLA2G4C, H4C3, SLC16A13
Column: pone.0200003.s006.txt--Unnamed_306

Genes (542): DISP3, ATP6V1G1, MYD88, ARHGEF5, KMT2E, PFKFB3, NXF3, PRKAA1, NOD2, CDKL5, BRCA1, NPY1R, RNF2, HNRNPR, OXTR, PKLR, KLK8, OR10G4, PDPK1, NAE1, RASGRP1, FOXE1, MRPL2, BAG5, WNT8B, TRIP12, GABARAP, SCN1A, SUFU, SERPINC1, SMAD2, SMPD3, ZNF396, DMRT2, MAP2K7, SLC9B1, PCDH15, SNX12, CSNK2B, ATP6V0A2, DERL1, CLEC18A, SERPINA5, ATP7B, TBC1D2B, TBC1D17, VKORC1L1, ALS2, MTHFD2L, VCAM1, XPA, CLN3, OR5AC2, TF, RBIS, TRIM27, SPPL3, EGR3, UBR5, ATP6V0B, GRIK5, CEBPG, ITPKB, HAVCR1, ECT2L, STK40, STX4, S100A8, CHEK2, UBN1, HERC2, TAL1, PRKCH, RBP4, BCL2L11, MKS1, ROCK1, KRT85, RNF213, PPTC7, PENK, SLC46A2, PLPPR2, TSG101, VPS41, MAP3K5, GPER1, CALM2, PGS1, CD24, CRADD, FCGR1A, IRAK4, ID2, CARS1, NKX2-3, KLHL9, GUCA1C, MAOA, KRT14, IFNAR1, B3GALNT1, MSH5, PSMD13, COPS5, CEP290, CDK5RAP3, PDGFA, SMG5, GPR21, BLOC1S5, HOXD11, OCLN, PTPN7, HSD11B2, NTHL1, TULP1, SLC6A7, HDAC2, NEU4, CDK2, EXOSC2, RPH3AL, EDN1, C1QBP, NUP214, H3C8, ACSBG2, RIN3, PLAC1, FBXO7, ELP3, WASHC2C, KRAS, PSMD8, MIDN, ZNF354A, UPF3A, ERCC1, ZFP57, XCL1, EDN3, MIXL1, RNASEL, TCHP, ARRB2, AK5, NOLC1, HLA-DRA, MEOX1, DAB2, SLC11A2, ATP1A1, HCK, CTDSP2, PSMB8, MGME1, RPS9, FCN3, CD248, RGS10, SNCA, AIF1, TENT5A, EPHB3, IL4, BBS4, DEAF1, SYNGAP1, APC2, PDE8A, PRICKLE1, TXNRD1, CEP89, SNRNP200, SEMA7A, VCP, LMO2, BAG6, LGALS3, IRF3, OR7C1, PDGFRA, RNF17, CYBB, BTRC, PELP1, RRP8, SOCS1, PRKAR1B, MCIDAS, MRPL27, CD74, DCX, ZNF496, PSMB5, FFAR2, GBP5, GSN, VEZF1, GNG4, GOSR2, PCYOX1L, EIF5B, TBK1, CDK19, BUB1B, TNFRSF21, EBP, PDCD5, TMEM64, GALNT17, POLR2A, MMP11, ATP5PO, JAK1, SAMHD1, RNF122, RPL5, CFI, IFRD1, RRM1, FSTL4, BOD1L2, XRCC2, CARMIL1, LIG4, NOP14, PPARA, RAG1, AUTS2, PPP1R13L, OPRM1, CPEB2, DPH6, NME1, NKX6-1, IFT172, OR4P4, BLOC1S6, ENO1, GNGT1, SEMA3G, LPAR1, CD59, RNF135, OXER1, FCGR2B, ITGB1BP1, MARK3, PTN, TSPY1, INSM1, ANO6, CEP120, PRKCG, DENND2B, WNT5B, KIF22, TXNDC9, LOXL4, STIL, ADORA2A, METRN, TBC1D8, OPN1MW2, DOK2, ADAMTS13, DNAAF5, TBCB, MRPL38, LAMTOR4, SPESP1, PEX16, HADH, SET, MED1, MBD3L4, CBL, IST1, SEC24D, PPP1R15B, VDAC3, GSTO1, TBC1D3, AGTR2, CUL7, LASP1, TSC22D3, KCNJ14, LEPR, CNOT3, LMO3, BRSK2, RNF43, NOXO1, CAMSAP2, PPME1, NRAS, ADRB2, FGF18, DOC2A, RBM4, UBQLN1, MYLK, MYO18B, VPS4B, DLC1, NFAM1, ST3GAL6, RBX1, MAP3K12, FAM20C, MKKS, CDKN1B, H2AB1, ALDH3A2, PSMD2, DNAH2, PER1, AKAP1, EP300, CDC73, SGK1, CDC40, EXOSC4, REL, SLC30A2, EPHA3, RBFOX2, RGS1, DUSP7, ADPRHL1, CPEB3, DDIT4, PHF21A, GAR1, PKN2, BAX, GTF2H1, ARHGDIA, TRIM25, ZDHHC8, MTMR6, RNF168, INS, ORM2, SCN10A, AKAP5, GPRIN1, MT3, CREBBP, VPS33A, DDX41, PCYT1A, PTPRN2, ACVR1, PARD6B, KCNN4, PRKCZ, PPARG, RNF20, CHIA, KCNH3, COPG2, RAB1A, RGS8, CLU, DIAPH1, HSPD1, ATP1B2, CTSK, AFAP1L1, ANAPC7, NOL3, RHBDD1, CAP2, LRRC4C, STX19, EIF2S1, DLD, TLR9, TAB3, UCN2, MRPL23, TIMM17B, MAD1L1, FOXA1, BBOX1, RPS6, AXIN2, SEMA4C, GNAI2, CYP17A1, CDK11A, GRIK1, HOXC8, ADAMTS7, NR4A3, CYP1A1, ZFAT, EFNA5, FOXC1, SLC26A2, GAL, MGST1, EBI3, CD36, CDKN1A, NKX3-2, MAPK3, SOX9, ATP2B4, MAVS, TNKS2, H4C11, ACTC1, SLC17A3, RELN, CABS1, NLK, HMOX1, EHD3, CD44, TEAD4, UGT1A9, SMAD3, LTA, RPS13, PLA2G6, WBP11, DLG4, TRAPPC5, RNF11, NAAA, NBN, GNG3, CNOT4, CHRNB1, FOXN1, BMI1, ZW10, MCMBP, FLRT1, EIF2B2, NDUFAF5, PAX6, IFT74, PLXNB3, GLIS3, NR0B2, PLK4, POU4F1, UNC13B, PLA2G1B, SNIP1, EDNRA, ERCC6, JPH2, TTBK2, CCL5, FADD, VPS26C, RBBP6, AKT1, ARNT2, LMOD2, ITPR2, CBY1, MYO7B, GJA1, SNX15, EDN2, SMC5, CHI3L1, GPX1, SLC8B1, PGA4, RXRA, CLSTN1, MRPL47, RUNX2, ITGB3BP, FGF2, CLEC18B, ENTPD8, STOX1, ATM, ASIP, OR4Q2, DRAXIN, SCX, SIX3, DRD2, RTN4RL1, MEX3C, PON1, CLASP1, ADGRL3, PAPOLB, KCNE2, PDLIM7, SPC24, MAP1LC3A, ATRN, ARFRP1, MRPS11, MYBPC1, CCDC88A, HFE, GPC1, PROK2, CASK, LTA4H, DNM1, DLG1, CACNA2D3, PRKCA, CA9, EPGN, PYROXD2, VSIR, SNX6, PLN, TSC2, GLI3, RAB2A, DCTN2, TRPM6, ARHGEF38, PKD1L1, BSG, STRA6, TET3, PRKACG, SLC5A11, TACR2, ABLIM3, TGFB1, SIT1, SCRN2, CNTN2
Column: pone.0200003.s006.txt--Unnamed_307

Genes (531): ACTR2, BORA, TMBIM6, EOMES, FXYD2, COX17, RPS6KC1, MBP, DSG1, POU4F3, SLC30A5, BCL2L1, PHIP, FOSB, FGFR2, CHD7, PRKAR2B, EFNA5, GRID1, IL1B, ERCC2, DCUN1D4, H2AJ, JAML, PTCH2, NDUFA10, OR10A4, RNF139, BRPF3, RAPGEF3, RPS6KA6, LEFTY2, TYR, SAT2, TAS2R1, FCER2, MLST8, SLC32A1, CDK5, SCN3B, PTPN11, SCNN1B, WNT5A, ACP6, HYAL2, OLFM1, RAB11A, COL3A1, SNCA, PSMD14, IMP3, CASP4, TGM2, SMARCE1, PHLDA2, RAB27A, GNAI3, SOX1, RNF7, RAB40C, SP2, DLG1, NDRG4, TRPC7, BMP15, CASP3, RILPL1, POT1, TK1, PCDHAC2, CAMK1, NRG1, PDPK1, BAZ1B, SEC24B, PFN1, AMBN, CLK1, NUP205, PLA2G2D, KIF23, HCAR2, EVL, TTC39A, CCN2, SAMM50, TBC1D20, FREM2, SLC17A5, PCNT, CSNK1D, NTS, BUB3, COX6B1, CX3CL1, LAP3, SPAST, IFI27, ACACB, KIF16B, PALM, HDAC2, MSX2, MAP3K10, DMD, MAPK1, PYCARD, PRKACB, HTR4, FMNL3, RALB, TM6SF1, VCAN, AKT1, PHF1, S100A7, LTV1, BTN2A2, THSD4, OAZ3, SNW1, TIMP3, ADAM15, SLC43A2, TCF3, PTPN6, VAX2, RPL28, ATP8A2, RPS10, TNPO2, CEBPA, NOD2, SHANK3, EIF5A2, CITED1, ATP13A3, ASNS, TPT1, PSMB9, NOG, OR7E24, SNX4, TIAM1, B4GALT3, PAK1, VAC14, ETV5, BBS1, ALDOC, DDX46, ZP4, CD46, PRPS2, AOPEP, RORA, MYOM1, ACSL1, TARS3, ROBO2, CUL9, RGCC, F5, HSPA5, IL13RA1, ACTN4, PRKAR2A, UBASH3B, HAPLN1, CLIC3, ADRA2C, PSD4, SHH, HNRNPH3, LIMK1, DOCK4, H3C1, POLR3F, PYGL, ALDH1A3, ALG2, CXXC1, HAO2, SCNN1A, NTRK1, CD74, CCN1, RPL13, GHSR, C1QBP, ARR3, ANPEP, CNIH3, PLPP3, OPRM1, NACA2, PLA2G4B, TMEM119, ALPG, AMOTL1, SPOCK3, FLT3, SLC6A9, OR8U8, LRWD1, JAK2, RNF168, IPO7, GPHA2, ABCB7, PSMC2, LDLRAD4, KCTD17, FUZ, ZNF514, SLC26A11, CDHR2, PDGFRB, ACAN, CARM1, B2M, AGO1, RNF41, APP, RFC5, GNAI2, TGFB2, FOXD1, RNF19A, SKIL, SIRT4, NUFIP1, IL20RA, PRKCE, NAPRT, KLHL13, DNAI1, TRAPPC8, AAAS, CCNL1, RNF128, NPAS4, PMPCB, SYTL2, KDSR, FHOD3, PATZ1, TEKT3, MYLK3, EGLN1, PBXIP1, PADI6, PRPF18, TNIP3, OGN, SLC23A1, CTR9, UGT1A10, SORBS1, AKT1S1, NPM1, HRAS, ROBO3, GLI3, GP1BA, ADI1, E2F4, SNRPB, IL4R, RUVBL2, SLC4A4, CNTNAP1, CCL19, UPF1, SPATA6, PINX1, CWC22, LSM1, MMP2, HTRA2, SRP72, APC, RFC2, CA11, C1QTNF2, CHUK, ATP6V1B1, DDX56, PAX6, TBX5, FGF2, PPP1R1C, ATG14, GAL3ST3, CFI, USP2, MAN2B2, TRIM24, IRAK1, CREB3, NRK, IL6R, SLC9A1, RASAL2, PROK1, EGFR, RPGRIP1L, CDSN, VIL1, SYT9, IRAK3, NBR1, WARS1, ADCY5, FAS, ANXA4, PRDX3, MRS2, TNFRSF14, DDIT3, CDC20B, PAX9, CD9, NKD1, RBM4B, DLX2, RGS4, SLC6A3, NT5C1A, CGGBP1, ADCY4, NEFM, JUND, PSMF1, PTK6, RECK, FLRT2, AGRN, FGGY, KCNE2, SEMA3B, IL2RB, SETMAR, UBL4B, RANBP9, SEMA4D, UBE2N, SLC37A3, LRAT, XDH, FOXS1, VAV2, RBSN, PPARD, FAXDC2, OR1A1, KDM5A, BCHE, GNRHR, PDE6A, PRNP, TRIM10, GNG5, LPIN2, RAPGEF2, SREK1, COL4A3, CAMLG, PLEKHG1, RPL23A, GABARAPL1, SFTPA1, FKBP8, OR8D2, TCF7L1, OR56A5, ZC3HAV1, CHD3, TICAM2, NDUFA8, CERT1, LATS1, LZTS2, RSPH1, SUCLG1, TBC1D13, IDI2, SLC8A1, CRX, MRPL49, CALM3, SCN4A, RAB1A, IFT20, PGC, JUNB, MGAT2, NIPA1, FMOD, CD3G, PPP1R12A, PTPN22, ADAM28, KIFAP3, CSN2, ATP5IF1, SQOR, GRIA1, GJA4, CACNA1B, CORO1A, CYP1A1, DBNL, ANO6, SLC35C1, UQCRB, DDB1, BMP5, SLC26A3, HNF4A, EEF1G, NF1, STIM1, MKKS, CFTR, EIF3J, ZC3H8, FOXRED1, SFRP2, MRPL32, TOR1A, PROX1, SNRPC, RPS14, CPLX3, WLS, BLM, RELA, MEF2C, PEX12, HMGB2, SELENOI, PLK3, TAF11, PABPC1, CR2, NRGN, ARNT, SP7, ABCG2, MGST1, UQCR10, GDNF, CPNE3, OR4C15, TDG, WNT2, DYSF, RC3H1, FGA, UVRAG, CCL28, LPAR2, MRGPRX2, RDX, LCP1, BBS9, OR51E1, TNFSF4, MDFI, CHRNB4, KCNB1, MAPK8, DLL4, RPS27A, STMN3, TENT4A, DEFB103A, IL7, COL2A1, MYLK, ITSN1, THOC7, RAB29, UQCC2, VPS4B, WNT11, PDGFC, SERPINE2, TUBB6, AREG, PENK, C8A, TEX14, VPS16, ART4, DCP1B, RNASE9, FER, TMPRSS4, TFAM, LMOD1, TBL1Y, SLC25A44, CCDC40, MAP3K12, PLOD1, OR5J2, DLG4, H2AC13, CCDC88B, CNTN2, CACNA1A, RABGEF1, IL23R, PDGFRA, ADCY10, XPO4, COQ4, CHRNA5, EFNB2, AMOTL2, ADPRH, IL12B, ATP7B, EPPIN, SLC2A12, CTNNB1, FIBP, DDX54, TOM1L1
Column: pone.0200003.s006.txt--Unnamed_308

Genes (528): UTP14A, RNLS, TCHP, TRIM3, FKBP8, KRAS, COX7C, MFSD2A, MAPK3, RNF212, RINL, TOP2A, ANKRD1, GSK3A, BNIP3L, KCNA6, HIF3A, MACROH2A1, TTC39B, OPHN1, KIRREL2, CETN2, RPS6, TUBA4A, CCL23, ILK, GAS6, IP6K2, CLCA1, LEFTY2, RNASEL, BIRC2, PLA2G6, WTAP, NOS3, SCPEP1, ATP1A2, SPHK1, NLGN1, EYA1, CRACR2A, SPAG9, ALX1, ZNF382, H2AC7, H3C7, CCN2, VANGL2, REC8, MYH14, CDS2, TNFRSF1B, ENPP2, PKN1, H3C3, HSPA1A, COCH, TLR8, ZBTB33, PYCARD, SELENOP, GATM, CXCL12, ST3GAL6, OR4K13, PSMB10, FOXP1, HLA-DRB5, SLC17A8, VASP, DYNC2H1, CX3CR1, CDK5RAP2, KIDINS220, ICAM1, SMAD7, H2BC11, DENND2A, APBB1, FGG, ARL6IP5, SPINK6, TBC1D8B, IGBP1, RAB10, UBC, OSGIN1, TLN1, NOBOX, GPAM, SMO, GLUD1, TRIM62, TFAP2E, WNT4, NR2F2, VTI1B, THOC7, TXK, UBTF, PSRC1, DCAF10, USP16, FGF6, PCDH8, RAB17, HLA-DRB4, FGF20, CERCAM, YWHAE, PPARGC1A, NUMBL, CTTN, CAMK2D, PRKG2, KLF15, RPS27A, TBXT, GNG7, PSMD12, SLC22A17, TTL, CASP3, PSMC1, ANAPC11, MTOR, STEAP4, SLC25A2, RPA2, AREG, POU3F3, PLD3, ID4, NUCKS1, VRK3, RHOBTB3, HAP1, SLC39A13, SDC1, DRD3, STAR, MRPS5, GNAL, DAB2IP, BTRC, SFPQ, COX18, PPP2CA, ADA, CKAP5, CXCL16, EMX2, KEAP1, NPNT, PARK7, RUNX2, NLRP6, RNF168, ATP2B4, TRMT2B, DEUP1, FOXC1, SHMT1, RAB39B, LHFPL5, WNT3, TICRR, GAS2L1, JAK3, BBS1, CYP26A1, OR13C4, OXA1L, WDPCP, GAB1, FAR1, DAG1, UCHL5, ICAM4, OR51L1, POLR1D, DUSP2, SLC52A3, KCNH8, ATF4, SLC9A6, PPP1R9A, NUDT7, DAAM2, GALNT4, SMCHD1, TRIOBP, CITED2, SOD1, FAR2, EPB41L5, HARS2, ATP6V1A, C15orf62, NOL7, ANP32A, SFRP5, PIGS, MCM6, RRAGA, GLP1R, RB1CC1, C5AR1, EXO1, FOXO1, EIF3J, SETD2, CCN4, DRD2, STK11, DMTN, POLR2F, EIF4H, SIRT1, ARHGEF15, TIGIT, TRIM40, RRAGC, ETF1, IFNA21, BLOC1S6, IGFBP6, PYDC1, CYB5R3, OR7A5, SPP1, FOLR2, SSR3, KIF2C, TMEM64, TNFRSF4, JADE1, RAB33B, HYAL2, LCAT, EXOSC3, FMR1, MYO6, SIX3, SRP68, PARD6B, TAOK1, DLST, BAAT, LGALS9, CYP1A1, HCAR2, ATP13A2, CIB1, IL2RA, TRPM5, UCP2, KIF20A, NPFFR2, HBEGF, PPT1, TMEM70, F13B, EPS8L1, ALDOA, ATP6V1F, NR1H2, PSMD4, LPAR1, TMIGD2, ECE2, KLF2, ZAP70, TOPORS, ALKBH1, NCSTN, CYBRD1, ADGRG1, STIL, BCAS3, MICALL1, ZCCHC12, PADI6, HMOX1, CHRNB1, PAK4, ATP6V0A1, HTR3B, CDC6, NR4A1, FEZ1, OR4K2, PTGR1, ETFA, GRIA4, TSC1, ANK3, GBP6, NCR1, FCER1A, IFI35, CILK1, ITGA1, SLC6A11, CNBD2, MCF2L, BMPR2, VCP, TAS1R3, TNFSF4, PIEZO2, EXOSC9, CYP4F12, SOX9, DNAH11, PI15, SLCO2A1, CST4, TCF7, CSF2, ACSM6, LRP5, C6, SHH, BMAL1, PTPN14, TAB2, CUX1, HMBS, LUZP1, CCNK, TNRC18, TARDBP, TRPV4, MYOCD, EIF2AK3, PIK3CG, DPY19L1, CDH3, EFEMP1, VPS33B, OR4A5, RPS11, BPGM, SGK1, LLGL1, ATP11A, PPARD, TPM2, APBA1, MYPOP, TLR5, HMGCR, FMNL3, SCN1A, TCF21, NGDN, QTRT1, OR52I2, CTSB, ATP6V1E2, SHROOM2, SPRR2A, HMGB1, SSX2IP, DYDC1, CPLX1, AURKB, PCYT1A, PRKACB, GRB2, ACKR5, RTN4R, ADPGK, PDIA3, NPAS4, HLA-F, ID1, OSBPL5, ENG, SKAP2, MUC15, HLA-DQB1, ANKRD2, RAN, OPTN, NACC2, KCNA1, EHD1, ADGRG2, ATP5F1E, PKIA, PSMC6, STAT1, LHX4, F2RL1, FOXP2, WDR1, TLR2, NRAS, PDE7A, SMURF1, UCK1, TNIK, IMPACT, ADRB2, CHN1, FGF10, HK3, SYT3, IRF4, EAF2, KCNQ1, TAF15, MRGPRG, NRXN1, SYMPK, VAMP5, ABLIM3, SMAD4, ETS1, CPA2, TICAM1, TTC17, AKT2, AKAP3, PPP1R12A, TSPYL4, VIRMA, CCND1, NLRP2, DACT1, SORL1, DR1, PSMF1, ZBTB1, HOXD10, PRKAA2, FHL2, GABBR2, OMA1, PYDC2, PACSIN2, HNF1A, SNAP25, PRELP, PRKAB2, GSK3B, PRDM1, RSF1, SERPINB13, CXCL13, LIF, VWF, PATJ, PIGB, GPI, HEXB, CCNB1, CCL20, NR1H4, SLC25A30, PLXNA2, ADRA1A, MAPK8IP1, PRKAR2B, SLC20A2, JARID2, KCNF1, NLRP2B, ADORA1, OR4F29, ANAPC10, PHOSPHO1, SH3BGRL2, EGF, XAB2, SLC44A1, ITPA, SRD5A1, KCNAB1, IST1, TNMD, RPS19, MYH9, RASGRP1, GPER1, HAT1, EIF2AK1, ADAMTS16, FZD6, MINPP1, VHL, TNFRSF10B, STMN2, RBFA, HGSNAT, SLC4A5, HMG20B, PPAT, DOCK1, DDX4, MEI1, DOCK7, ACTR2, HLA-DQA1, MMP23B, DUSP15, NEU2, SPPL2A, PREX1, DENND5A, CCR1, HAUS2, C2, CD300A, GTPBP1, PNPLA2, MXD4, ATP6V1E1, EIF4E3, SIAH1, VPS13D, NFKBIZ, NR1D2, ESRP2, CCNH, ADM
Column: pone.0200003.s006.txt--Unnamed_309

Genes (522): TP53INP2, RPS3, GATA1, CDC42, GNG10, MMP14, NEU2, CTR9, IL1R1, CENPA, HCRTR2, MYH14, LSR, ALX1, HOXD10, PIGH, SPRR3, SRC, HOXB3, SPAM1, KIF15, NPM3, FFAR2, GRIN2A, TBC1D10C, STAB2, RPS27A, DCAKD, DCT, CYP7B1, TWF2, SNX19, RACK1, SLC8A3, CD28, ACACA, FOXA2, C5AR2, KCNIP1, AJUBA, SLC9C1, RFX3, TXNIP, SNX11, OXTR, ANXA7, ARFGEF1, TIGAR, SMUG1, CCDC124, SYT13, DNAJC3, CRHBP, ACTL6B, CCNH, RAPGEF3, BAD, DBH, IL9R, TBC1D4, PDE4B, ARRB1, RDX, PTPRZ1, WNT4, GTF2H4, COBL, STAMBP, TDRKH, FGFRL1, LMTK2, SIN3A, PSMB3, THOC3, SLC10A3, PF4, RAB27B, NDUFA11, BGN, RNF43, MAPDA, RPL23A, ADRB3, MASP2, ZNF837, SRP72, RHOT1, SCP2, CDYL, PSMB7, POLR3D, CPNE1, RBP4, GFAP, CALCRL, STAR, ACSL1, PRIM2, AKT1, TDG, VEGFC, EFNB1, FGF8, RPS12, TAS2R43, SRRM2, DIXDC1, CRPPA, NPFFR1, PLS1, TMIE, PLA2G6, TUBG1, PIEZO2, OGA, PTTG1, SYTL5, BIRC5, IFIT2, PRDX3, NR4A3, SCYL1, TLR10, STK10, CAV2, ICAM1, DMRTA1, CHST11, STK3, SLC39A8, RP1, PTPRN, CD44, DMAP1, XIRP2, VPS4B, KCNK10, SLITRK1, ZNF587, PHLDB2, OR4A16, LPCAT3, H1-6, EIF4A1, BAX, BARX1, COX17, DEPDC1, GALK1, PIK3CB, VCPIP1, EDN1, SLC6A12, EGF, TNFRSF10A, ZBTB32, CRTAM, CCR9, UCN3, PTPN1, SLC16A12, SPTA1, APBB1, PYCARD, RASAL3, SRP14, ECT2, SFRP2, RIPPLY1, LRRTM4, INO80B, SELENOI, SHISA6, PUM1, CDK2, MYF5, DPY19L2, A4GALT, KCND3, APOA1, OR52D1, ARRB2, CHRNA2, SEH1L, NFIB, MAPK9, PSIP1, TYMS, PPP6R1, DACT3, RAPGEF4, TNFRSF6B, ADAM9, ASCL3, CEBPB, NR4A1, TBC1D30, CELSR3, NDFIP1, MTOR, DISP3, AKAP5, PPARA, JUN, RB1CC1, COA6, RAD51D, GATA2, BRAF, GOLPH3, IFT57, IRS2, GNAO1, TIRAP, RAB3IL1, KCNJ1, KIT, SEC24D, IRF7, NEUROD1, MAPK14, FEZF1, C1QTNF1, CCDC141, OVOL2, DNAL4, ATP6V0E2, CRLS1, KDM2B, NPAS2, CXCL12, HDAC3, CYP1A1, GDF5, ADCY1, CELF1, UBE2Q2, PCP4, ANO1, ATP1B1, TAF10, CXCL9, MT3, SART3, TMPRSS12, LRRN1, EIF4A2, DYM, ATP1A1, EIF4EBP1, GBP1, IFT81, HERPUD1, VNN1, SLC41A2, RAB6C, JPH2, TRIB2, CLCN2, CTSH, PKMYT1, RDH10, HCN3, ARL13A, DAGLB, SELL, PTK7, NASP, GART, IFIH1, MNAT1, PDX1, IL12B, EIF4G2, PSMA3, MAP3K13, GPC5, TAOK3, MRPS14, NEK6, OLFM1, CA2, PFKFB2, U2AF2, PLEKHA1, RNASE2, KRAS, GNB1, ACY1, SLITRK6, FEZ2, BRCC3, SYT4, MSX1, FUBP3, LIN28A, LLGL2, TRIAP1, RPA2, PTPRB, ANAPC1, MRPS33, DUSP21, GJA1, EIF2AK4, DDIT3, RAG2, C1QTNF3, JHY, GLI3, CDK1, SLC44A4, SLC4A11, GJA10, PEX26, PIH1D1, NDUFB2, THEMIS2, NODAL, PLA2G10, PLBD2, RAP1B, SIN3B, CYP2R1, RTKN2, MMP16, NEK2, SFRP1, ACTN2, FNIP1, TTPA, SMAP1, CHRNA5, IL4, RTRAF, ATP6V1B1, LRRFIP1, EDA, TP53, ESPN, EFTUD2, ADGRB2, PDC, MRM3, MPP1, DNMT3B, TRIM40, SRCIN1, KATNB1, BTRC, IFNL1, KLRC4-KLRK1, METAP2, HOXA10, TANC1, PLA2G2C, CA3, GPR12, TRIM36, CD247, TAS2R60, DLG1, MALT1, P2RY2, GPD1L, KCNG3, GNA15, TRPC4, VARS2, TAS1R3, ATP8B3, DYNLL2, CHST3, FSHB, RAE1, BCL11B, MICB, RB1, IGBP1, AFP, TYR, UBASH3B, PRLR, VWF, HELT, NRG1, NTRK1, PPARGC1A, SERINC5, KCNK3, RPL28, TRRAP, WARS2, GRB2, HLA-DPA1, NOG, KCNQ4, USP43, AKAP8L, BTC, PRDX5, ASNSD1, PRKD1, DPH6, RFK, COL3A1, PDPK1, ERI1, VANGL2, MEF2C, SYT1, RHCG, IFI16, PRKCA, INF2, OR51E2, CTDSPL2, CCDC40, NGEF, OR2H2, EXT2, ACTRT1, CDKN1B, DDX60, OR5D18, ARFGAP1, RCC1, FXYD5, LONP2, IRS1, PIP, ATCAY, CRHR2, WDFY3, RPS6, PRKCQ, PLD1, WNT2B, THY1, SYK, NOS1AP, APPBP2, MEIS2, ABCD1, PIK3R1, KDR, ANGPT1, ABCF1, APP, SIRT1, MAG, SPAG4, AGER, PREX1, DYNLT1, GABRR3, ALDH4A1, IL17A, JAK2, COASY, NLRC4, MYH10, B9D2, PDE4A, CD200R1, FBLN1, UCHL1, TCF7, STRC, TDRP, OR2S2, TNK1, SLC8A1, CRACR2A, ADRA2A, SOS2, ERCC2, SLN, NUMB, CASP3, TNF, IFITM1, UBA52, IL5, ACKR3, TMEM39A, DOLK, H3C13, PRDM4, PSMD13, CIMAP1A, BMP7, C1D, STN1, COL12A1, PELI1, ASZ1, MAP2K2, TLR4, FGF3, CCL23, HERC2, SRPX2, RAC1, MSX2, KRTAP24-1, PRKDC, TSHB, TGFB1I1, BTN3A1, SPPL2A, NSF, CLEC5A, HILPDA, AQP6, POPDC1, SLC8B1, TRPC1, CDKN1A, MTMR3, PI16, RRM1
Column: pone.0200003.s006.txt--Unnamed_310

Paper: PMC6049916 (part 84 of 145)
